Paper: PMC8757511
Source: Rummagene, which extracts columns of genes from supplementary tables. Genes are given as human symbols even where the study used another organism, and not in the table's order.

Column: ml0c00580_si_003.xlsx-TableS2-DiscoveRx_Gene_Symbol
Caption: ml0c00580_si_003.xlsx
Genes (359): PIM2, PLK2, CSNK1A1, PAK3, WNK2, TIE1, HCK, PIK3CA, PIK3C2G, TESK1, HUNK, KDR, MAST1, PI4KB, CAMK1, AURKB, BMP2K, PRKCI, MAP3K5, CDK17, RET, AURKC, TSSK1B, ULK2, ITK, MAPK10, NEK4, CSNK1G3, MAP3K3, EPHB1, CAMK4, INSRR, EPHA5, MAPK8, STK10, CASK, ERN1, GRK3, PIK3C3, NTRK2, TTK, CAMK1D, CLK1, COQ8B, SIK3, CSK, EPHA7, RIOK2, CSNK2A1, TEC, MTOR, RAF1, TNIK, MAPK15, PIP4K2C, AKT2, CAMK2A, WNK4, HIPK4, CDK4, PIK3CB, MAP2K1, BMX, MAP2K6, NEK7, PRKCE, BMPR1A, NEK1, SRPK1, AKT1, PIM3, ACVR2A, MAP3K20, MYLK, ACVRL1, MINK1, AKT3, SGK3, STK36, CAMK2D, TAOK1, CDK7, PAK6, MAP3K6, MAP3K15, IRAK3, PRKD2, CDC42BPG, TNK1, LIMK2, CDK3, CLK3, CDK18, AXL, CAMKK2, HIPK3, DAPK1, FGFR4, ERBB3, MARK4, PLK1, MAK, ULK3, CDK2, PHKG1, CDKL2, PDGFRB, SRMS, CDK13, AURKA, ABL2, MAP3K10, STK32C, CLK4, STK35, CAMK2G, MARK3, DDR1, MARK1, STK17A, CDK11B, TYRO3, IKBKB, DSTYK, FGFR3, MAP2K5, TBK1, TAOK2, WEE1, DAPK2, GSK3B, STK32B, MAPK7, CHEK2, MAP2K3, MAP3K1, HASPIN, PIK3CG, RPS6KB1, PAK2, SYK, TNNI3K, SLK, FLT4, PIP5K1A, INSR, CDK14, CDKL1, HIPK1, CDC42BPB, EPHB3, LATS1, CSNK1A1L, GAK, CLK2, DYRK1A, ACVR2B, MAP3K11, CSNK2A2, MAP3K9, MERTK, DCLK1, PRKCD, GRK1, NLK, LATS2, NEK6, PTK2B, CSNK1E, TNK2, MAP4K2, CDK16, STK25, NEK2, CDK11A, CDKL5, EPHA1, MAP3K2, SRPK2, IRAK4, RIPK4, NEK5, ZAP70, CDKL3, MAPK3, ROS1, FER, LTK, PIP5K1C, WNK1, PKMYT1, EPHB2, NEK3, BRSK2, RIOK1, LCK, VRK2, OSR1, ALK, GSK3A, CAMK1G, FES, MAPKAPK2, PRKCQ, MAPK1, CAMKK1, SGK2, MAP4K3, TLK1, NEK9, KIT, DMPK, MYLK4, STK33, TAOK3, MYLK2, ACVR1, FGFR2, STK16, GRK7, CSNK1G2, TLK2, CILK1, SGK1, TRPM6, DDR2, MAP4K5, CSNK1D, PIK3CD, MYO3A, WNK3, PTK6, EPHA3, TGFBR1, MST1R, GRK2, STK11, LIMK1, STK38L, NTRK1, DYRK2, BTK, CSF1R, FRK, PHKG2, MET, IKBKE, FYN, DYRK1B, FGFR1, MUSK, CDK5, DAPK3, EPHA8, EPHA6, CDK15, RIOK3, RIPK2, NEK11, MAP2K7, CSNK1G1, PLK3, IGF1R, MKNK1, PAK4, PKN2, STK3, NTRK3, STK32A, PAK5, SRC, NUAK2, MAP3K4, CIT, EGFR, FLT3, CHUK, PIM1, PDPK1, PIK3C2B, MAP2K4, DCLK2, ERBB2, MST1, MAP4K1, EPHA2, IRAK1, LYN, ROCK1, EPHA4, PRKD1, TSSK3, FGR, PRKG1, PLK4, ANKK1, BUB1, PKN1, EPHB6, NEK10, ULK1, NUAK1, PRKG2, MELK, LRRK2, PRKCH, MYO3B, EIF2AK1, ACVR1B, AAK1, HIPK2, PIKFYVE, MAP3K19, EIF2AK2, BLK, TXK, SRPK3, SBK1, BMPR2, PDGFRA, MAPKAPK5, MAPK9, SNRK, MAP3K13, RIPK1, CDK8, ROCK2, STK39, CHEK1, SIK2, FLT1, STK24, DCLK3, PIP4K2B, TGFBR2, MATK, MARK2, ERBB4, CDK9, COQ8A, WEE2, PRKD3, BMPR1B, PTK2, TEK, CAMK2B, GRK4, BRAF, MKNK2, STK26, EPHB4, PAK1, PRKX, MAP2K2, MAP4K4, BRSK1, STK17B, CDC42BPA, NIM1K

Column: ml0c00580_si_003.xlsx-TableS2-Entrez_Gene_Symbol
Caption: ml0c00580_si_003.xlsx
Genes (389): DSTYK, PIM3, RIPK2, CLK4, MAP4K5, ACVR2B, SIK2, DMPK, PRP4K, NEK11, MUSK, PAK6, ABL1, LRRK2, MAP2K1, SGK1, PLK3, CSF1R, CDK15, CAMK2A, LCK, PKN1, MYLK3, JAK1, ROCK2, GSK3B, MAPK7, SBK1, CLK3, STK36, FGFR4, BMX, SLK, STK24, MAPK10, CSNK1D, GRK4, PIK3CB, FER, CAMK2B, RPS6KA3, NEK4, PDPK1, TNIK, STK17A, EPHA8, NEK6, RPS6KA4, CASK, VRK2, CDKL2, MET, MAPK1, ULK1, AAK1, STK33, TAOK2, ERBB4, MTOR, PDGFRB, MAP2K4, DYRK1B, HCK, RPS6KA6, MAPK12, PI4KB, MAP3K3, TLK2, TRPM6, STK35, KIT, PLK1, PIK3CD, WEE2, SRPK1, INSR, TBK1, EGFR, CIT, STK32C, LIMK1, TLK1, CAMK2G, CDK8, PRKG2, PRKAA2, WNK1, FGR, IRAK3, AURKA, JAK3, MARK4, PRKACB, EPHB2, CHEK2, EPHA2, HIPK1, CAMK1G, EPHA1, PIK3CA, ERN1, MKNK2, MELK, IRAK1, PIK3C2G, CSNK1G3, LATS2, CAMKK1, PIP4K2B, STK16, SYK, STK39, IGF1R, EIF2AK4, STK32A, FRK, PAK4, MAP2K7, PHKG2, MAK, HIPK3, GRK7, SNRK, MAP3K14, MAP3K9, STK25, NTRK2, EIF2AK1, TYK2, MYLK, DAPK2, TSSK3, DCLK2, MAPK9, MAPK6, FLT1, FGFR3, CDC42BPB, FGFR2, ABL2, PLK4, MAPK3, YES1, PIP4K2C, PIK3C3, IKBKB, EPHA5, BTK, MAP4K2, PAK2, WNK3, ULK2, CDK4, MAP3K6, FES, EPHA3, STK10, STK4, PIM2, IRAK4, MAP3K5, TYRO3, CAMKK2, CDKL3, DAPK3, MAPKAPK5, SGK3, RPS6KA5, CDK9, CDK16, MAP3K15, ACVR1B, DYRK1A, PIK3CG, CDKL5, BRAF, MARK2, JAK2, RIOK1, MAPK14, EPHA4, EPHB4, TIE1, CDK11A, NTRK3, DCLK1, AURKC, SGK2, AXL, SRPK3, BRSK2, PIKFYVE, PNCK, EPHA7, AURKB, MAP2K6, CAMK4, MYO3A, TESK1, PTK6, TXK, PRKACA, CSNK1G2, SRC, EIF2AK2, PIP5K1C, STK11, NUAK2, MAP3K10, AKT3, CLK1, CSNK1A1, PRKD3, PRKD1, NTRK1, DAPK1, EPHB6, NEK7, MYLK4, GSK3A, BLK, WEE1, GRK3, PAK1, STK26, STK32B, MAST1, RET, CSNK2A2, CDK7, NEK10, CLK2, BUB1, CILK1, NUAK1, MAP2K2, CDKL1, LATS1, KDR, PRKCI, MATK, TNNI3K, ERBB3, PHKG1, LTK, ERBB2, RPS6KA1, RIPK1, MARK3, RIOK3, ACVRL1, MST1R, COQ8B, ALK, MAP3K2, LYN, CAMK1, HUNK, AKT2, RPS6KA2, CDC42BPG, RPS6KB1, CDK3, NEK1, CDK11B, MAP4K3, BMP2K, CDK18, MAP2K3, NEK2, MAP3K12, BMPR1B, MAPK11, PRKCQ, CAMK1D, TAOK1, PIK3C2B, MAP3K19, MAP3K20, PRKD2, COQ8A, PAK3, SRMS, TGFBR2, PRKCE, DDR2, NEK9, DDR1, SIK1, GRK2, AKT1, MAP3K4, ACVR2A, RIPK4, CDK13, NEK3, PTK2, CDK19, PIP5K1A, CSNK2A1, ZAP70, TNK2, HIPK2, TAOK3, WNK2, MKNK1, PAK5, FYN, MAP3K7, HASPIN, MAP3K13, FLT4, TGFBR1, PRKCD, CSNK1A1L, STK3, MAP3K11, INSRR, OXSR1, ANKK1, CDK2, PRKG1, CHUK, SRPK2, CDK5, PTK2B, NLK, BMPR1A, PRKX, STK17B, MAP3K1, ACVR1, ITK, TTK, ULK3, MAPKAPK2, PRKCH, CHEK1, TNK1, GRK1, EPHB3, DYRK2, MAP4K4, MAPK8, DCLK3, TEK, MAP4K1, CSK, MYLK2, MAP2K5, MAPK4, HIPK4, FGFR1, GAK, PIM1, CDC42BPA, STK38, RAF1, MINK1, ROS1, PRKAA1, EPHB1, EPHA6, TSSK1B, CSNK1G1, WNK4, FLT3, IKBKE, CDK17, NEK5, MYO3B, MAPK15, BRSK1, BMPR2, ROCK1, PKMYT1, PLK2, PKN2, MARK1, MAPK13, CDK14, PDGFRA, MERTK, CSNK1E, TEC, STK38L, CAMK2D, RIOK2, LIMK2
